Paper: PMC8093230 (part 1 of 2)
Source: Rummagene, which extracts columns of genes from supplementary tables. Genes are given as human symbols even where the study used another organism, and not in the table's order.

Column: 41467_2021_22767_MOESM12_ESM.xlsx-Sheet1-Supplementary_Data_9_Most_significant_proteins_associated_with_metformin_treatment_response
Caption: with the response to metformin treatment, a mixed-effect modeling analysis was conducted (Supplementary Data **9**)  Supplementary Data 9
Genes (66): ACTN4 AMBN AMIGO2 ANXA5 APOM ART3 BPIFB1 BRK1 CA14 CA6 CALB1 CDHR1 CHGB CPE CRTAC1 CXCL12 DNER FCRL5 GALNT10 GDNF GFAP GPA33 GPKOW HPGDS ICAM3 IDI2 IFNLR1 IGFBP2 IL10RA IL17D IL1RN IL20 IL33 IL3RA IL5 IL5RA ING1 ISLR2 ITGB6 JCHAIN KIRREL2 LEP LRRN1 LY9 MSTN MZB1 NCAN NCLN NRTN NTF4 NXPH1 ODAM PFDN2 PNPT1 PON3 RCOR1 SERPINA12 SFRP1 SIGLEC6 SSB THBS4 TMPRSS15 TPPP3 TPSAB1 VIM WNT9A

Column: 41467_2021_22767_MOESM10_ESM.xlsx-Sheet1-Supplementary_Data_7_Complete_list_of_the_pairwise_Pearson_correlation_values_between_all_proteins_and_clinical_assays; 41467_2021_22767_MOESM14_ESM.xlsx-Figure3a-Protein; 41467_2021_22767_MOESM14_ESM.xlsx-Figure5b-Protein; 41467_2021_22767_MOESM14_ESM.xlsx-SupplFigure3a-Protein; 41467_2021_22767_MOESM7_ESM.xlsx-Sheet1-Supplementary_Data_4_Intra-_and_inter-individual_variability_of_all_proteins_in_a_two-year_wellness_study; and 1 more
Caption: to the proteins exclusive for the PEA-NGS assay (see full list in Supplementary Data **7**)  Supplementary Data 7
Genes (1453): AARSD1 ABHD14B ABL1 ACAA1 ACAN ACE2 ACOX1 ACP5 ACP6 ACTA2 ACTN4 ACVRL1 ACY1 ADA ADA2 ADAM15 ADAM22 ADAM23 ADAM8 ADAMTS13 ADAMTS15 ADAMTS16 ADAMTS8 ADCYAP1R1 ADGRB3 ADGRE2 ADGRG1 ADGRG2 ADH4 ADM AFP AGER AGR2 AGR3 AGRN AGRP AGXT AHCY AHSP AIF1 AIFM1 AK1 AKR1B1 AKR1C4 AKT1S1 AKT3 ALCAM ALDH1A1 ALDH3A1 ALPP AMBN AMBP AMFR AMIGO2 AMN AMY2A AMY2B ANG ANGPT1 ANGPT2 ANGPTL1 ANGPTL2 ANGPTL3 ANGPTL4 ANGPTL7 ANKRD54 ANPEP ANXA10 ANXA11 ANXA3 ANXA4 ANXA5 AOC1 AOC3 APBB1IP APEX1 APLP1 APOH APOM APP APRT AREG ARG1 ARHGAP1 ARHGAP25 ARHGEF12 ARID4B ARNT ARSA ARSB ART3 ARTN ASAH2 ASGR1 ATF2 ATG4A ATOX1 ATP5IF1 ATP5PO ATP6AP2 ATP6V1D ATP6V1F ATXN10 AXIN1 AXL AZU1 B4GALT1 B4GAT1 BACH1 BAG3 BAG6 BAIAP2 BAMBI BANK1 BAX BCAM BCAN BCL2L11 BCR BGN BID BIN2 BIRC2 BLMH BLVRB BMP4 BMP6 BOC BPIFB1 BRK1 BSG BST1 BST2 BTC BTN2A1 BTN3A2 C19orf12 C1QA C1QTNF1 C2 C2CD2L C4BPB CA1 CA11 CA12 CA13 CA14 CA2 CA3 CA4 CA5A CA6 CA9 CALB1 CALB2 CALCA CALCOCO1 CAMKK1 CANT1 CAPG CARHSP1 CASP1 CASP10 CASP2 CASP3 CASP8 CBLIF CBLN4 CC2D1A CCDC80 CCL11 CCL13 CCL14 CCL15 CCL16 CCL17 CCL18 CCL19 CCL2 CCL20 CCL21 CCL22 CCL23 CCL24 CCL25 CCL26 CCL27 CCL28 CCL3 CCL4 CCL5 CCL7 CCL8 CCN1 CCN2 CCN3 CCN4 CCN5 CCS CCT5 CD109 CD14 CD160 CD163 CD164 CD177 CD1C CD200 CD200R1 CD207 CD209 CD22 CD244 CD27 CD274 CD276 CD28 CD2AP CD300C CD300E CD300LF CD300LG CD302 CD33 CD34 CD38 CD4 CD40 CD40LG CD46 CD48 CD5 CD55 CD58 CD59 CD6 CD63 CD69 CD70 CD74 CD79B CD83 CD84 CD8A CD93 CD99 CD99L2 CDC27 CDC37 CDCP1 CDH1 CDH15 CDH17 CDH2 CDH3 CDH5 CDH6 CDHR1 CDHR2 CDHR5 CDKN1A CDKN2D CDNF CDON CDSN CEACAM1 CEACAM21 CEACAM3 CEACAM5 CEACAM8 CEBPB CELA3A CEP164 CEP20 CEP43 CEP85 CERT1 CES1 CES2 CES3 CETN2 CFC1 CGA CGREF1 CHAC2 CHEK2 CHGB CHI3L1 CHIT1 CHL1 CHMP1A CHRDL1 CHRDL2 CIAPIN1 CKAP4 CLC CLEC10A CLEC11A CLEC14A CLEC1A CLEC1B CLEC4A CLEC4C CLEC4D CLEC4G CLEC5A CLEC6A CLEC7A CLIP2 CLMP CLPP CLPS CLSPN CLSTN1 CLSTN2 CLTA CLUL1 CNDP1 CNPY2 CNPY4 CNST CNTN1 CNTN2 CNTN3 CNTN4 CNTN5 CNTNAP2 COL18A1 COL1A1 COL4A1 COL6A3 COL9A1 COLEC12 COMP COMT COPE CORO1A COX5B CPA1 CPA2 CPB1 CPE CPM CPPED1 CPVL CPXM1 CR2 CRACR2A CRADD CREG1 CRELD2 CRH CRHBP CRHR1 CRIM1 CRIP2 CRIPTO CRISP2 CRKL CRLF1 CRNN CRTAC1 CRTAM CRX CSF1 CSF2RA CSF3 CST3 CST5 CST6 CST7 CSTB CTF1 CTRB1 CTRC CTSB CTSC CTSD CTSF CTSH CTSL CTSO CTSS CTSV CTSZ CX3CL1 CXADR CXCL1 CXCL10 CXCL11 CXCL12 CXCL13 CXCL14 CXCL16 CXCL17 CXCL3 CXCL5 CXCL6 CXCL8 CXCL9 DAB2 DAG1 DAPP1 DARS1 DBI DBNL DCBLD2 DCN DCTN1 DCTN2 DCTN6 DCTPP1 DCXR DDAH1 DDC DDR1 DECR1 DFFA DGKZ DIABLO DKK1 DKK3 DKK4 DKKL1 DLK1 DLL1 DNAJA2 DNAJB1 DNAJB8 DNER DNMBP DNPH1 DOK2 DPEP1 DPEP2 DPP10 DPP4 DPP6 DPP7 DPT DPY30 DRAXIN DRG2 DSC2 DSG2 DSG3 DSG4 DTX3 DUOX2 DUSP3 EBAG9 ECE1 EDA2R EDAR EDIL3 EFEMP1 EFNA1 EFNA4 EGF EGFL7 EGFR EGLN1 EIF4B EIF4EBP1 EIF4G1 EIF5A ELOA ENAH ENG ENO1 ENO2 ENPP2 ENPP5 ENPP7 ENTPD2 ENTPD5 ENTPD6 EPCAM EPHA1 EPHA10 EPHA2 EPHB4 EPHB6 EPHX2 EPO EPS8L2 ERBB2 ERBB3 ERBB4 ERBIN EREG ERP44 ESAM ESM1 EZR F11R F2R F3 F7 F9 FABP1 FABP2 FABP4 FABP5 FABP6 FABP9 FADD FAM3B FAM3C FAP FAS FASLG FBP1 FCAR FCER2 FCGR2A FCGR2B FCGR3B FCN2 FCRL1 FCRL2 FCRL3 FCRL5 FCRL6 FCRLB FEN1 FES FETUB FGF19 FGF2 FGF21 FGF23 FGF5 FGFBP1 FGFR2 FGR FHIT FIS1 FKBP1B FKBP4 FKBP5 FKBP7 FLI1 FLRT2 FLT1 FLT3 FLT3LG FLT4 FMNL1 FMR1 FOLR1 FOLR2 FOLR3 FOSB FOXO1 FOXO3 FRZB FST FSTL3 FUCA1 FURIN FUS FUT8 FXN FXYD5 FYB1 GAL GALNT10 GALNT2 GALNT3 GALNT7 GAS6 GBP2 GBP4 GCG GCNT1 GDF15 GDF2 GDNF GFAP GFER GFOD2 GFRA1 GFRA2 GFRA3 GGA1 GGH GGT1 GGT5 GH1 GH2 GHRHR GHRL GKN1 GLB1 GLO1 GLOD4 GLRX GLT8D2 GMPR GNE GNLY GOLM2 GOPC GP1BA GP2 GP6 GPA33 GPC1 GPC5 GPKOW GPNMB GPR37 GRAP2 GRK5 GRN GRPEL1 GSAP GSTA1 GSTA3 GSTP1 GUCA2A GUSB GYS1 GZMA GZMB GZMH HAGH HAO1 HARS1 HAVCR1 HAVCR2 HBEGF HBQ1 HCLS1 HDGF HEBP1 HEXIM1 HGF HGS HK2 HLA-DRA HLA-E HMBS HMOX1 HMOX2 HNMT HNRNPK HPCAL1 HPGDS HS3ST3B1 HS6ST1 HSD11B1 HSP90B1 HSPA1A HSPB1 HSPB6 HSPG2 HTRA2 HYAL1 HYOU1 ICA1 ICAM1 ICAM2 ICAM3 ICAM4 ICAM5 ICOSLG IDI2 IDS IDUA IFNG IFNGR1 IFNGR2 IFNL1 IFNLR1 IGF1R IGF2R IGFBP1 IGFBP2 IGFBP3 IGFBP4 IGFBP6 IGFBP7 IGFBPL1 IGSF3 IGSF8 IKBKG IKZF2 IL10 IL10RA IL10RB IL11 IL12B IL12RB1 IL13 IL13RA1 IL15 IL15RA IL16 IL17A IL17C IL17D IL17F IL17RA IL17RB IL18 IL18BP IL18R1 IL18RAP IL19 IL1A IL1B IL1R1 IL1R2 IL1RAP IL1RN IL2 IL20 IL20RA IL22RA1 IL24 IL2RA IL2RB IL32 IL33 IL33R IL34 IL36R IL3RA IL4 IL4R IL5 IL5RA IL6 IL6R IL6ST IL7 IL7R ILKAP IMPA1 ING1 INHBC INPP1 INPPL1 IPCEF1 IQGAP2 IRAG2 IRAK1 IRAK4 ISLR2 ISM1 ITGA11 ITGA5 ITGA6 ITGAM ITGAV ITGB1 ITGB1BP1 ITGB1BP2 ITGB2 ITGB5 ITGB6 ITGB7 ITIH3 ITM2A IVD JAM2 JCHAIN JUN KAZALD1 KCNIP4 KDR KEL KIFBP KIR2DL3 KIR3DL1 KIRREL2 KIT KITLG KLB KLK1 KLK10 KLK11 KLK12 KLK13 KLK14 KLK4 KLK6 KLK8 KLRB1 KLRD1 KRT14 KRT18 KRT19 KRT5 KYAT1 KYNU L1CAM LACTB2 LAG3 LAIR1 LAIR2 LAMA4 LAMP2 LAMP3 LAP3 LAT LAT2 LAYN LBP LBR LCN2 LDLR LEFTY2 LEP LEPR LGALS1 LGALS3 LGALS4 LGALS8 LGALS9 LGMN LHB LHPP LIF LIFR LILRA2 LILRA5 LILRB1 LILRB2 LILRB4 LILRB5 LPCAT2 LPL LPO LRIG1 LRP1 LRP11 LRPAP1 LRRC25 LRRN1 LSM1 LSP1 LTA LTA4H LTBP2 LTBP3 LTBR LTO1 LXN LY6D LY75 LY9 LY96 LYAR LYN LYPD1 LYPD3 LYPD8 MAD1L1 MAEA MAGED1 MANF MANSC1 MAP2K6 MAP3K5 MAP4K5 MAPK9 MAPT MARCO MASP1 MATN2 MATN3 MAVS MAX MB MCAM MCFD2 MDGA1 MDK MED18 MEGF10 MEGF9 MEP1B MEPE MERTK MESD MET METAP1 METAP1D METAP2 MFAP3 MFAP5 MFGE8 MGLL MGMT MIA MIF MILR1 MITD1 MLN MME MMP1 MMP10 MMP12 MMP13 MMP3 MMP7 MMP8 MMP9 MNDA MOG MPHOSPH8 MPI MPIG6B MPO MRPL46 MSLN MSMB MSR1 MSRA MSTN MTPN MUC13 MUC16 MVK MYO9B MYOC MZB1 MZT1 NAAA NADK NAMPT NBL1 NBN NCAM1 NCAM2 NCAN NCF2 NCK2 NCLN NCR1 NCS1 NDRG1 NDUFS6 NECTIN2 NECTIN4 NEFL NELL1 NELL2 NFASC NFATC1 NFATC3 NFKBIE NGF NID1 NID2 NINJ1 NME3 NMNAT1 NOMO1 NOS1 NOS3 NOTCH1 NOTCH3 NPDC1 NPM1 NPPB NPPC NPTN NPTX1 NPTXR NPY NRCAM NRP1 NRP2 NRTN NSFL1C NT5C3A NT5E NTF3 NTF4 NTRK2 NTRK3 NUB1 NUCB2 NUDC NUDT2 NUDT5 NXPH1 OBP2B ODAM OGFR OGN OLR1 OMD OMG OPTC OSCAR OSM OSMR OXT P4HB PADI2 PADI4 PAEP PAG1 PAK4 PAM PAMR1 PAPPA PARK7 PARP1 PBLD PCDH1 PCDH17 PCOLCE PCSK9 PDCD1 PDCD1LG2 PDCD5 PDCD6 PDGFA PDGFB PDGFC PDGFRA PDGFRB PDLIM7 PDP1 PEAR1 PEBP1 PECAM1 PFDN2 PFKFB2 PGF PGLYRP1 PHOSPHO1 PI3 PIGR PIK3AP1 PIK3IP1 PILRA PILRB PKLR PLA2G10 PLA2G15 PLA2G1B PLA2G2A PLA2G4A PLA2G7 PLAT PLAU PLAUR PLIN1 PLIN3 PLPBP PLTP PLXDC1 PLXNA4 PLXNB2 PLXNB3 PM20D1 PMVK PNLIPRP2 PNPT1 PODXL PODXL2 POLR2F PON2 PON3 PPCDC PPIB PPM1A PPME1 PPP1R12A PPP1R2 PPP1R9B PPP3R1 PPY PQBP1 PRCP PRDX1 PRDX3 PRDX5 PRDX6 PREB PRELP PRKAB1 PRKAR1A PRKCQ PRKRA PRL PROC PROK1 PRSS2 PRSS27 PRSS8 PRTFDC1 PRTG PRTN3 PSG1 PSIP1 PSMA1 PSMD9 PSME1 PSME2 PSMG3 PSPN PSRC1 PTEN PTGDS PTH1R PTK7 PTN PTPN1 PTPN6 PTPRF PTPRM PTPRN2 PTPRS PTS PTX3 PVALB PVR PXN QDPR QPCT RAB37 RAB6A RAB6B RABEPK RABGAP1L RAD23B RANGAP1 RARRES1 RARRES2 RASA1 RASSF2 RBKS RBP2 RBP5 RCOR1 REG1A REG1B REG3A REG4 RELT REN RET RETN RGMA RGMB RGS8 RHOC RIGI RILP RNASE3 RNASET2 RNF41 ROBO1 ROBO2 ROR1 RP2 RRM2 RRM2B RSPO1 RSPO3 RTBDN RTN4R RUVBL1 RWDD1 S100A11 S100A12 S100A16 S100A4 S100P SAMD9L SCAMP3 SCARA5 SCARB1 SCARB2 SCARF1 SCARF2 SCG2 SCG3 SCGB1A1 SCGB3A2 SCGN SCLY SCP2 SCRN1 SDC1 SDC4 SELE SELP SELPLG SEMA3F SEMA4C SEMA4D SEMA7A SEPTIN9 SERPINA11 SERPINA12 SERPINA9 SERPINB1 SERPINB5 SERPINB6 SERPINB8 SERPINB9 SERPINE1 SESTD1 SETMAR SEZ6L SEZ6L2 SF3B4 SFRP1 SFTPA1 SFTPA2 SFTPD SH2B3 SH2D1A SHMT1 SIAE SIGLEC1 SIGLEC10 SIGLEC15 SIGLEC5 SIGLEC6 SIGLEC7 SIGLEC9 SIRPA SIRPB1 SIRT2 SIRT5 SIT1 SKAP1 SKAP2 SLAMF1 SLAMF6 SLAMF7 SLAMF8 SLC16A1 SLC27A4 SLC39A14 SLC39A5 SLIT2 SLITRK2 SLITRK6 SMAD1 SMAD5 SMARCA2 SMOC1 SMOC2 SMPD1 SMPDL3A SNAP23 SNAP29 SNCG SNX9 SOD1 SOD2 SORCS2 SORD SORT1 SOST SPARC SPARCL1 SPINK1 SPINK4 SPINK5 SPINK6 SPINT1 SPINT2 SPOCK1 SPON1 SPON2 SPP1 SPRY2 SRC SRP14 SRPK2 SSB SSC4D SSC5D ST3GAL1 ST6GAL1 STAMBP STAT5B STC1 STC2 STIP1 STK11 STK24 STK4 STX16 STX4 STX6 STX8 STXBP3 SUGT1 SULT1A1 SULT2A1 SUMF2 SUSD1 SUSD2 TACC3 TACSTD2 TAFA5 TANK TARBP2 TBC1D17 TBC1D23 TBC1D5 TBCB TBCC TBL1X TCL1A TCL1B TCN2 TDRKH TEK TFF1 TFF2 TFF3 TFPI TFPI2 TFRC TGFA TGFB1 TGFBI TGFBR2 TGFBR3 TGM2 THBD THBS2 THBS4 THOP1 THPO THY1 TIA1 TIE1 TIGAR TIMD4 TIMP1 TIMP3 TIMP4 TINAGL1 TJAP1 TLR3 TMPRSS15 TMPRSS5 TMSB10 TNC TNF TNFAIP8 TNFRSF10A TNFRSF10B TNFRSF10C TNFRSF11A TNFRSF11B TNFRSF12A TNFRSF13B TNFRSF13C TNFRSF14 TNFRSF19 TNFRSF1A TNFRSF1B TNFRSF21 TNFRSF4 TNFRSF6B TNFRSF8 TNFRSF9 TNFSF10 TNFSF11 TNFSF12 TNFSF13 TNFSF13B TNFSF14 TNNI3 TNR TNXB TP53 TP53INP1 TPMT TPP1 TPPP3 TPSAB1 TPT1 TRAF2 TREM2 TREML2 TRIAP1 TRIM21 TRIM5 TSHB TSLP TSPAN1 TST TXLNA TXNDC15 TXNDC5 TXNRD1 TYMP TYRO3 UBAC1 ULBP2 UMOD USO1 USP8 UXS1 VAMP5 VASH1 VASN VAT1 VCAM1 VCAN VEGFA VEGFC VEGFD VIM VMO1 VNN2 VPS37A VPS53 VSIG4 VSIR VSTM1 VSTM2L VTA1 VTCN1 VWA1 VWC2 VWF WARS1 WAS WASF1 WASF3 WFDC12 WFDC2 WFIKKN1 WFIKKN2 WIF1 WNT9A WWP2 XCL1 XG XPNPEP2 XRCC4 YES1 YTHDF3 ZBTB16 ZBTB17

Column: 41467_2021_22767_MOESM14_ESM.xlsx-Figure2a-Protein; 41467_2021_22767_MOESM14_ESM.xlsx-SupplFigure2a-b-Protein
Genes (755): ACAN ACE2 ACP5 ACP6 ACVRL1 ADAM22 ADAM23 ADAM8 ADAMTS15 ADGRE2 ADGRG1 ADGRG2 ADM AGER AGR2 AGRP ALDH1A1 ALDH3A1 AMBP AMIGO2 AMN ANG ANGPT2 ANGPTL1 ANGPTL4 ANGPTL7 ANPEP ANXA11 ANXA4 AOC3 APBB1IP APEX1 APLP1 APOM APP AREG ARG1 ARHGEF12 ARNT ARSA ARSB ARTN ASAH2 ATP6AP2 AXL AZU1 B4GAT1 BAMBI BANK1 BCAM BCAN BCL2L11 BCR BGN BIRC2 BLMH BLVRB BOC BST1 BTC BTN3A2 C1QTNF1 C2 CA1 CA12 CA2 CA3 CA5A CA6 CA9 CALCA CANT1 CAPG CCDC80 CCL11 CCL13 CCL14 CCL15 CCL17 CCL18 CCL19 CCL2 CCL20 CCL23 CCL24 CCL25 CCL28 CCL3 CCL4 CCL7 CCL8 CCN4 CD109 CD160 CD163 CD177 CD1C CD200 CD200R1 CD207 CD209 CD27 CD28 CD2AP CD300C CD300LF CD300LG CD38 CD4 CD48 CD5 CD58 CD59 CD6 CD69 CD70 CD83 CD84 CD99L2 CDCP1 CDH1 CDH2 CDH3 CDH6 CDHR5 CDKN1A CDNF CDON CDSN CEACAM1 CEACAM5 CEACAM8 CES1 CES2 CFC1 CGA CHI3L1 CHIT1 CHL1 CHRDL2 CKAP4 CLEC10A CLEC11A CLEC14A CLEC1A CLEC4A CLEC4C CLEC4D CLEC4G CLEC5A CLEC6A CLEC7A CLMP CLSPN CLSTN2 CLUL1 CNDP1 CNTN1 CNTN2 CNTN4 CNTN5 CNTNAP2 COL18A1 COL1A1 COL4A1 COLEC12 COMP COMT CPA1 CPA2 CPB1 CPE CPM CPXM1 CR2 CRELD2 CRH CRHBP CRISP2 CRKL CRNN CRTAC1 CRTAM CRX CSF1 CSF2RA CSF3 CST3 CST5 CST6 CSTB CTRC CTSF CTSH CTSL CTSO CTSS CTSV CTSZ CX3CL1 CXADR CXCL1 CXCL10 CXCL11 CXCL12 CXCL13 CXCL17 CXCL5 CXCL6 CXCL9 DCBLD2 DCN DCTN1 DDAH1 DDC DDR1 DGKZ DKK3 DKK4 DKKL1 DLK1 DLL1 DNER DPP10 DPP4 DPP6 DPP7 DRAXIN DSC2 DSG4 EDA2R EDAR EDIL3 EFEMP1 EFNA4 EGFL7 EGLN1 EIF5A ENG ENO2 ENPP7 ENTPD2 ENTPD5 ENTPD6 EPCAM EPHA2 EPHB4 EPHB6 EPO ERBB2 ERBB3 ERBB4 ERBIN ESAM ESM1 EZR F3 F7 FABP2 FABP4 FABP6 FABP9 FAM3B FAM3C FAP FAS FASLG FBP1 FCER2 FCGR2A FCGR2B FCGR3B FCN2 FCRL1 FCRL2 FCRL3 FCRL5 FCRL6 FCRLB FETUB FGF19 FGF2 FGF21 FGF23 FGF5 FGFBP1 FKBP4 FLI1 FLT3LG FLT4 FOLR1 FOLR3 FOSB FOXO1 FRZB FST FUCA1 FURIN FXYD5 GAL GALNT10 GALNT2 GALNT3 GAS6 GCG GCNT1 GDF15 GDF2 GDNF GFRA1 GFRA3 GH1 GH2 GHRL GKN1 GLRX GNLY GPC1 GPC5 GPNMB GRAP2 GSAP GZMA GZMB GZMH HAO1 HAVCR1 HAVCR2 HCLS1 HDGF HEXIM1 HGF HMOX1 HPGDS HS3ST3B1 HS6ST1 HSD11B1 ICAM1 ICAM2 ICAM3 ICOSLG IFNGR1 IFNLR1 IGF1R IGF2R IGFBP1 IGFBP2 IGFBP3 IGFBP6 IGFBPL1 IGSF3 IL10 IL10RA IL10RB IL12B IL12RB1 IL13 IL15RA IL16 IL17A IL17C IL17D IL17RA IL17RB IL18 IL18BP IL18R1 IL1R2 IL1RN IL2 IL20RA IL22RA1 IL24 IL2RA IL2RB IL33 IL33R IL36R IL4 IL4R IL5RA IL6 IL7R INHBC INPPL1 ITGA11 ITGA5 ITGAM ITGB1 ITGB1BP1 ITGB6 ITGB7 ITM2A JAM2 JUN KAZALD1 KDR KIT KITLG KLK10 KLK11 KLK12 KLK13 KLK14 KLK6 KLK8 KLRD1 KRT19 KYAT1 KYNU LAG3 LAIR2 LAMA4 LAMP3 LAT2 LAYN LCN2 LDLR LEP LGALS1 LGALS3 LGALS4 LGALS9 LGMN LHB LIF LIFR LILRA5 LILRB1 LILRB2 LILRB4 LILRB5 LPL LRIG1 LRP1 LRP11 LRPAP1 LRRN1 LTA LTBP2 LY75 LY9 LYAR LYPD1 LYPD3 MAGED1 MAP4K5 MARCO MASP1 MATN2 MB MCFD2 MDGA1 MDK MEGF9 MEP1B MERTK MESD MET METAP1D MFAP5 MFGE8 MGMT MIA MIF MILR1 MME MMP1 MMP10 MMP12 MMP3 MMP7 MMP9 MOG MPO MSLN MSMB MSR1 MSTN MUC16 MVK MYOC NAAA NADK NBL1 NBN NCAM1 NCAN NCF2 NCR1 NECTIN2 NECTIN4 NFATC1 NFATC3 NID1 NINJ1 NMNAT1 NOMO1 NOS3 NOTCH1 NPDC1 NPPB NPPC NPTXR NRCAM NRP2 NRTN NT5E NTF4 NTRK3 NUCB2 NUDT5 OLR1 OMD OMG OPTC OSCAR OSM OSMR PADI2 PAK4 PAM PAMR1 PAPPA PARP1 PCDH17 PCOLCE PDCD1 PDCD1LG2 PDGFA PDGFC PDGFRA PDGFRB PDP1 PEAR1 PECAM1 PGF PGLYRP1 PIGR PIK3AP1 PILRA PILRB PLA2G7 PLAT PLAU PLAUR PLIN1 PLXDC1 PLXNB2 PODXL PODXL2 PON2 PON3 PPIB PPP1R2 PPP1R9B PPY PRCP PREB PRELP PRKAB1 PRKCQ PRKRA PROC PROK1 PRSS2 PRSS27 PRSS8 PRTG PRTN3 PSIP1 PSMA1 PTK7 PTN PTPN6 PTPRF PTPRS PTX3 PVALB PVR PXN QPCT RARRES1 RASA1 RASSF2 REG1A REG3A REG4 RELT REN RET RETN RGMA RGMB RGS8 RIGI RNASE3 ROBO1 ROBO2 ROR1 RRM2B RSPO1 RSPO3 RTN4R S100A11 S100A12 S100P SCAMP3 SCARA5 SCARB2 SCARF1 SCARF2 SCGB3A2 SDC1 SELE SELP SELPLG SEMA3F SEMA7A SERPINA12 SERPINA9 SERPINB6 SERPINB8 SERPINE1 SEZ6L SEZ6L2 SFTPD SH2D1A SIGLEC1 SIGLEC10 SIGLEC6 SIGLEC7 SIGLEC9 SIRPA SIRPB1 SIRT5 SIT1 SKAP1 SLAMF1 SLAMF7 SLAMF8 SLITRK2 SLITRK6 SMAD1 SMAD5 SMOC2 SMPD1 SNAP23 SNAP29 SOD1 SORCS2 SORT1 SOST SPARC SPARCL1 SPINK1 SPINT1 SPINT2 SPOCK1 SPON1 SPON2 SPRY2 SSC4D ST3GAL1 ST6GAL1 STC1 STX6 SULT2A1 SUMF2 TACC3 TACSTD2 TCL1A TCN2 TDRKH TEK TFF2 TFF3 TFPI TFPI2 TFRC TGFA TGFBI TGFBR2 TGFBR3 TGM2 THBD THBS2 THBS4 THOP1 THPO TIE1 TIGAR TIMD4 TIMP1 TINAGL1 TLR3 TMPRSS15 TMPRSS5 TMSB10 TNC TNFRSF10A TNFRSF10B TNFRSF10C TNFRSF11A TNFRSF11B TNFRSF12A TNFRSF13B TNFRSF19 TNFRSF1A TNFRSF1B TNFRSF21 TNFRSF4 TNFRSF6B TNFRSF9 TNFSF10 TNFSF11 TNFSF13 TNNI3 TNR TNXB TP53 TPP1 TPSAB1 TRAF2 TREML2 TRIM21 TRIM5 TSHB TSLP ULBP2 UMOD USP8 VAMP5 VASH1 VASN VCAN VEGFA VEGFC VEGFD VIM VSIG4 VWC2 WASF1 WASF3 WFDC2 WFIKKN1 WFIKKN2 WIF1 WNT9A XCL1 XG XPNPEP2 YES1 ZBTB16 ZBTB17

Column: 41467_2021_22767_MOESM14_ESM.xlsx-Figure2g-Protein
Genes (194): ACE2 ADGRG2 AGER AGRP ALDH1A1 ANGPTL1 AOC3 APBB1IP APEX1 APOM APP ARSB ASAH2 AZU1 B4GAT1 BANK1 BCAN BCR BIRC2 BLVRB CA1 CA2 CA3 CA6 CA9 CALCA CCL20 CCL24 CCL28 CD1C CD200 CD209 CD300LG CD38 CD70 CDH6 CDNF CEACAM8 CGA CLEC4D CLEC5A CLMP CLUL1 CNTN1 CNTN4 CNTN5 CNTNAP2 CPXM1 CR2 CRISP2 CRNN CRTAC1 CTRC CTSZ CX3CL1 CXCL5 DKKL1 DPP10 DPP4 DPP6 EDA2R EDIL3 EFEMP1 EGLN1 ERBB3 F3 FABP4 FASLG FCRL1 FGF19 FGF5 FGFBP1 FLT3LG FOLR1 FOXO1 GAS6 GDF2 GFRA3 GH1 GHRL GLRX GZMB GZMH IGFBP1 IGFBP2 IGFBP3 IGFBP6 IL33R INPPL1 ITGB1 ITGB6 KITLG KLK13 KYNU LAMA4 LAT2 LAYN LCN2 LEP LGALS3 LHB LPL LRP1 LTBP2 LY75 MATN2 MB MDGA1 MERTK MME MMP3 MMP7 MMP9 MOG MSMB MSTN NAAA NBN NCAN NCF2 NFATC1 NMNAT1 NOS3 NOTCH1 NPPC NPTXR NRP2 OMG OPTC OSCAR OSM PADI2 PAPPA PIGR PIK3AP1 PLA2G7 PON3 PRKRA PROK1 PSIP1 REG1A REG3A REG4 RELT REN RETN ROBO1 ROBO2 ROR1 RRM2B RSPO1 SCARF2 SCGB3A2 SEZ6L SEZ6L2 SH2D1A SIGLEC9 SKAP1 SLITRK2 SMPD1 SOST SPINK1 SPINT1 SPON1 SSC4D ST3GAL1 ST6GAL1 TACSTD2 TCN2 TFF2 TFF3 TFPI2 TGM2 THBS4 THOP1 THPO TIMD4 TMPRSS5 TNFRSF11B TNFRSF21 TPSAB1 TRAF2 TRIM5 TSHB UMOD VEGFC VWC2 WFIKKN1 WFIKKN2 WIF1 XG XPNPEP2 YES1 ZBTB16

Column: 41467_2021_22767_MOESM14_ESM.xlsx-Figure2h-Protein
Genes (519): AARSD1 ABHD14B ACAA1 ACOX1 ACTA2 ACTN4 ACY1 ADA2 ADAM15 ADAMTS16 ADAMTS8 ADCYAP1R1 ADGRB3 ADH4 AFP AGRN AGXT AHSP AIF1 AK1 AKR1B1 AKR1C4 AKT1S1 AKT3 ALPP AMBN AMFR AMY2A AMY2B ANGPTL2 ANKRD54 ANXA10 ANXA3 ANXA5 AOC1 APOH APRT ARHGAP25 ARID4B ART3 ASGR1 ATF2 ATOX1 ATP5IF1 ATP5PO ATP6V1D ATP6V1F ATXN10 BAG3 BAIAP2 BAX BIN2 BPIFB1 BRK1 BSG BST2 BTN2A1 C19orf12 C1QA C2CD2L C4BPB CA11 CALB1 CALB2 CALCOCO1 CARHSP1 CASP1 CASP10 CASP2 CBLIF CBLN4 CC2D1A CCL22 CCL26 CCL27 CCN1 CCN2 CCN3 CCN5 CCS CCT5 CD14 CD22 CD276 CD300E CD302 CD33 CD34 CD55 CD63 CD99 CDC27 CDC37 CDH15 CDH17 CDHR1 CDHR2 CDKN2D CEACAM21 CEACAM3 CEBPB CELA3A CEP164 CEP20 CEP43 CEP85 CERT1 CES3 CETN2 CGREF1 CHAC2 CHEK2 CHGB CHMP1A CHRDL1 CIAPIN1 CLC CLIP2 CLPP CLPS CLSTN1 CLTA CNPY2 CNPY4 CNST CNTN3 COL6A3 COL9A1 COPE CORO1A COX5B CPPED1 CPVL CRACR2A CRADD CREG1 CRHR1 CRIP2 CRIPTO CRLF1 CST7 CTF1 CTRB1 CTSB CXCL14 CXCL3 DARS1 DBI DBNL DCTN6 DCTPP1 DCXR DNAJA2 DNAJB8 DNMBP DNPH1 DOK2 DPEP1 DPEP2 DPT DPY30 DRG2 DSG2 DSG3 DTX3 DUOX2 DUSP3 EBAG9 ECE1 EFNA1 EIF4B ELOA ENO1 ENPP5 EPHA1 EPHA10 EPHX2 EPS8L2 EREG ERP44 F9 FABP1 FABP5 FCAR FEN1 FGFR2 FHIT FIS1 FKBP5 FKBP7 FLT1 FLT3 FMNL1 FMR1 FOLR2 FOXO3 FUS FUT8 FXN FYB1 GALNT7 GBP2 GBP4 GFAP GFER GFOD2 GGA1 GGH GGT1 GGT5 GHRHR GLOD4 GLT8D2 GMPR GNE GOLM2 GOPC GP2 GPA33 GPKOW GPR37 GRK5 GRPEL1 GSTA1 GSTA3 GSTP1 GUCA2A GYS1 HARS1 HBQ1 HEBP1 HGS HK2 HLA-DRA HLA-E HMBS HMOX2 HNRNPK HPCAL1 HSP90B1 HSPA1A HSPB6 HYAL1 HYOU1 ICAM4 ICAM5 IDI2 IDS IFNGR2 IFNL1 IGFBP4 IGSF8 IKZF2 IL11 IL15 IL17F IL18RAP IL19 IL1B IL1RAP IL32 IL34 IL3RA IL6ST ILKAP IMPA1 ING1 INPP1 IPCEF1 ISLR2 ISM1 ITIH3 IVD JCHAIN KCNIP4 KEL KIFBP KIR2DL3 KIR3DL1 KIRREL2 KLB KLK1 KLK4 KLRB1 KRT14 KRT18 KRT5 L1CAM LACTB2 LAMP2 LAP3 LBP LBR LEFTY2 LEPR LHPP LILRA2 LPCAT2 LPO LRRC25 LSM1 LSP1 LTBP3 LTO1 LY6D LY96 LYPD8 MAD1L1 MANSC1 MAP3K5 MAPK9 MAVS MCAM MED18 MEGF10 MFAP3 MGLL MITD1 MLN MMP13 MMP8 MNDA MPHOSPH8 MPI MPIG6B MRPL46 MSRA MTPN MUC13 MYO9B MZB1 MZT1 NAMPT NCAM2 NCK2 NCS1 NDRG1 NDUFS6 NEFL NELL1 NELL2 NFASC NME3 NOS1 NPM1 NPTN NPTX1 NPY NSFL1C NT5C3A NUDC NUDT2 NXPH1 OBP2B ODAM OGFR OGN OXT PADI4 PAEP PBLD PCDH1 PDCD5 PDCD6 PDLIM7 PFDN2 PFKFB2 PHOSPHO1 PIK3IP1 PKLR PLA2G10 PLA2G15 PLA2G1B PLA2G2A PLIN3 PLPBP PM20D1 PMVK PNLIPRP2 PNPT1 POLR2F PPCDC PPM1A PPME1 PPP1R12A PPP3R1 PQBP1 PRKAR1A PRL PRTFDC1 PSG1 PSMD9 PSME1 PSME2 PSMG3 PSPN PSRC1 PTEN PTGDS PTPN1 PTPRM PTPRN2 PTS RAB37 RAB6A RAB6B RABEPK RABGAP1L RAD23B RANGAP1 RBKS RBP2 RBP5 REG1B RHOC RILP RNASET2 RNF41 RP2 RRM2 RTBDN RUVBL1 RWDD1 S100A16 SAMD9L SCARB1 SCG2 SCG3 SCGB1A1 SCGN SCLY SCP2 SCRN1 SEMA4D SEPTIN9 SERPINA11 SERPINB1 SERPINB5 SERPINB9 SESTD1 SETMAR SF3B4 SFRP1 SFTPA1 SFTPA2 SHMT1 SIAE SIGLEC15 SIGLEC5 SKAP2 SLAMF6 SLC16A1 SLC27A4 SLC39A14 SLC39A5 SLIT2 SMARCA2 SMOC1 SMPDL3A SNCG SNX9 SORD SPINK4 SPINK6 SRP14 SSB SSC5D STAT5B STC2 STK11 STK24 STX4 SUGT1 SUSD1 SUSD2 TAFA5 TARBP2 TBC1D17 TBC1D23 TBC1D5 TBCB TBCC TBL1X TFF1 TIA1 TIMP3 TJAP1 TNFAIP8 TNFRSF13C TNFRSF8 TP53INP1 TPMT TPPP3 TPT1 TREM2 TRIAP1 TSPAN1 TST TXNDC15 TXNRD1 UBAC1 USO1 UXS1 VAT1 VMO1 VNN2 VPS37A VPS53 VSIR VSTM1 VSTM2L VTA1 VTCN1 VWA1 WARS1 WFDC12 WWP2 XRCC4 YTHDF3

Column: 41467_2021_22767_MOESM14_ESM.xlsx-Figure3b-Associated_protein
Genes (1291): ABHD14B ABL1 ACAA1 ACAN ACE2 ACOX1 ACP5 ACP6 ACTA2 ACTN4 ACVRL1 ADA ADAM15 ADAM22 ADAM23 ADAM8 ADAMTS13 ADAMTS15 ADAMTS16 ADAMTS8 ADCYAP1R1 ADGRB3 ADGRE2 ADGRE5 ADGRG1 ADGRG2 ADH4 ADM AGER AGR2 AGR3 AGRN AGXT AHCY AHSP AIF1 AIFM1 AK1 AKR1B1 AKR1C4 AKT1S1 AKT3 ALCAM ALDH1A1 ALDH3A1 ALPP AMBN AMFR AMIGO2 AMN AMY2A ANG ANGPT2 ANGPTL1 ANGPTL2 ANGPTL4 ANGPTL7 ANKRD54 ANPEP ANXA10 ANXA11 ANXA3 ANXA4 AOC1 AOC3 APBB1IP APEX1 APLP1 APOH APOM APP APRT AREG ARG1 ARHGAP1 ARHGAP25 ARHGEF12 ARID4B ARNT ARSA ARSB ART3 ARTN ASAH2 ASGR1 ATF2 ATG4A ATP6AP2 ATP6V1D ATP6V1F ATXN10 AXIN1 AXL AZU1 B4GALT1 B4GAT1 BACH1 BAG3 BAG6 BAIAP2 BAMBI BANK1 BAX BCAM BCAN BCL2L11 BCR BGN BID BIN2 BIRC2 BLMH BLVRB BMP6 BOC BPIFB1 BRK1 BSG BST1 BTC BTN2A1 BTN3A2 C19orf12 C1QA C1QTNF1 C2 C2CD2L C4BPB CA11 CA13 CA14 CA3 CA4 CA5A CA6 CA9 CALB1 CALB2 CALCOCO1 CAMKK1 CANT1 CAPG CARHSP1 CASP1 CASP10 CASP2 CASP3 CASP8 CBLN4 CC2D1A CCDC80 CCL11 CCL14 CCL15 CCL16 CCL19 CCL2 CCL20 CCL21 CCL22 CCL23 CCL24 CCL25 CCL26 CCL28 CCL3 CCL4 CCL5 CCL7 CCL8 CCN1 CCN2 CCN4 CCN5 CCS CCT5 CD109 CD14 CD160 CD163 CD164 CD177 CD1C CD200 CD200R1 CD207 CD209 CD22 CD244 CD27 CD274 CD276 CD2AP CD300C CD300E CD300LF CD300LG CD302 CD33 CD34 CD38 CD4 CD40 CD40LG CD48 CD58 CD59 CD6 CD63 CD70 CD74 CD79B CD83 CD84 CD8A CD93 CD99L2 CDC27 CDC37 CDCP1 CDH1 CDH15 CDH17 CDH2 CDH3 CDH5 CDHR1 CDHR2 CDHR5 CDKN2D CDON CDSN CEACAM1 CEACAM21 CEACAM3 CEACAM5 CEACAM8 CEBPB CELA3A CEP164 CEP43 CES1 CES3 CETN2 CFC1 CGA CGREF1 CHAC2 CHI3L1 CHIT1 CHL1 CHMP1A CHRDL1 CHRDL2 CIAPIN1 CKAP4 CLC CLEC10A CLEC11A CLEC14A CLEC1A CLEC1B CLEC4A CLEC4C CLEC4D CLEC5A CLEC6A CLEC7A CLIP2 CLMP CLPP CLPS CLSPN CLSTN1 CLSTN2 CLTA CLUL1 CNDP1 CNPY2 CNPY4 CNST CNTN2 CNTN4 CNTN5 CNTNAP2 COL18A1 COL1A1 COL4A1 COL6A3 COL9A1 COLEC12 COMP COMT COPE CORO1A COX5B CPA1 CPA2 CPB1 CPE CPM CPPED1 CPVL CPXM1 CR2 CRACR2A CRADD CREG1 CRH CRHBP CRHR1 CRIM1 CRIP2 CRIPTO CRISP2 CRKL CRNN CRTAC1 CRTAM CRX CSF1 CSF2RA CST3 CST5 CST6 CST7 CSTB CTF1 CTRB1 CTRC CTSB CTSC CTSD CTSF CTSH CTSL CTSO CTSS CTSV CTSZ CX3CL1 CXADR CXCL1 CXCL10 CXCL12 CXCL13 CXCL14 CXCL16 CXCL17 CXCL3 CXCL5 CXCL6 CXCL8 CXCL9 DAB2 DAG1 DAPP1 DARS1 DBI DCBLD2 DCTN1 DCTN2 DCTN6 DCTPP1 DDAH1 DDC DDR1 DEFB4A DEFB4B DFFA DGKZ DIABLO DKK1 DKK3 DKK4 DKKL1 DLK1 DLL1 DNAJA2 DNAJB1 DNAJB8 DNER DNMBP DNPH1 DOK2 DPEP1 DPP10 DPP4 DPP6 DPT DPY30 DRAXIN DRG2 DSG2 DSG4 DUOX2 DUSP3 EBAG9 EBI3 EDA2R EDAR EFEMP1 EFNA1 EFNA4 EGFL7 EIF4B EIF4EBP1 EIF4G1 EIF5A ELOA ENAH ENO1 ENO2 ENPP2 ENPP5 ENPP7 ENTPD2 ENTPD5 ENTPD6 EPCAM EPHA1 EPHA10 EPHA2 EPHB4 EPHB6 EPHX2 EPO EPS8L2 ERBB3 ERBB4 ERBIN ERP44 ESAM ESM1 EZR F11R F2R F3 F7 F9 FABP1 FABP2 FABP4 FABP6 FABP9 FADD FAM3C FAP FAS FASLG FCAR FCER2 FCGR2A FCGR2B FCGR3B FCN2 FCRL1 FCRL2 FCRL3 FCRL6 FCRLB FEN1 FES FETUB FGF19 FGF2 FGF21 FGF23 FGF5 FGFBP1 FGR FHIT FIS1 FKBP1B FKBP4 FKBP5 FKBP7 FLI1 FLRT2 FLT1 FLT3 FLT3LG FLT4 FMNL1 FMR1 FOLR1 FOLR2 FOLR3 FOSB FOXO1 FOXO3 FRZB FST FSTL3 FUCA1 FURIN FUT3 FUT5 FUT8 FXN FXYD5 FYB1 GAL GALNT10 GALNT2 GALNT7 GAS6 GBP2 GBP4 GCNT1 GDF15 GDF2 GDNF GFAP GFER GFOD2 GFRA2 GFRA3 GGA1 GGH GGT1 GGT5 GH2 GHRHR GHRL GKN1 GLB1 GLO1 GLOD4 GLRX GLT8D2 GMPR GNE GNLY GOLM2 GP1BA GP6 GPA33 GPC1 GPC5 GPKOW GPNMB GPR37 GRAP2 GRK5 GRN GRPEL1 GSAP GSTA1 GSTA3 GSTP1 GUCA2A GUSB GYS1 GZMA GZMB GZMH HAGH HAO1 HARS1 HAVCR1 HAVCR2 HBEGF HBQ1 HCLS1 HDGF HEBP1 HEXIM1 HGF HGS HK2 HLA-E HMBS HMOX1 HMOX2 HNMT HNRNPK HPCAL1 HPGDS HS3ST3B1 HS6ST1 HSD11B1 HSP90B1 HSPA1A HSPB1 HSPB6 HSPG2 HTRA2 HYAL1 HYOU1 ICA1 ICAM1 ICAM2 ICAM4 ICAM5 IDI2 IDS IDUA IFNG IFNGR1 IFNGR2 IFNL1 IFNLR1 IGF1R IGF2R IGFBP1 IGFBP2 IGFBP3 IGFBP4 IGFBP6 IGFBP7 IGFBPL1 IGSF3 IGSF8 IKBKG IKZF2 IL10 IL10RA IL10RB IL11 IL12A IL12B IL12RB1 IL13 IL13RA1 IL15RA IL16 IL17A IL17C IL17D IL17F IL17RA IL17RB IL18 IL18BP IL18R1 IL18RAP IL19 IL1A IL1B IL1R1 IL1R2 IL1RAP IL1RN IL2 IL20 IL20RA IL22RA1 IL24 IL2RB IL32 IL33 IL33R IL34 IL36R IL3RA IL4 IL4R IL5 IL5RA IL6 IL6R IL6ST IL7 IL7R ILKAP IMPA1 INHBC INPP1 INPPL1 IRAG2 IRAK4 ISLR2 ISM1 ITGA11 ITGA5 ITGA6 ITGAM ITGB1BP1 ITGB1BP2 ITGB2 ITGB5 ITGB6 ITGB7 ITIH3 ITM2A IVD JAM2 JCHAIN JUN KAZALD1 KCNIP4 KDR KIFBP KIR2DL3 KIR3DL1 KIRREL2 KIT KITLG KLB KLK1 KLK10 KLK11 KLK12 KLK13 KLK14 KLK6 KLK8 KLRB1 KLRD1 KRT18 KRT5 KYAT1 KYNU L1CAM LACTB2 LAG3 LAIR1 LAIR2 LAMA4 LAMP2 LAMP3 LAP3 LAT LAT2 LAYN LBP LBR LCN2 LEFTY2 LEP LEPR LGALS1 LGALS3 LGALS4 LGALS8 LGALS9 LGMN LHB LHPP LIF LIFR LILRA2 LILRA5 LILRB1 LILRB2 LILRB4 LILRB5 LPCAT2 LPL LRIG1 LRP1 LRP11 LRPAP1 LRRC25 LRRN1 LSM1 LSP1 LTA LTA4H LTBP2 LTBP3 LTBR LTO1 LY6D LY75 LY9 LY96 LYAR LYN LYPD1 LYPD3 LYPD8 MAD1L1 MAEA MAGED1 MANSC1 MAP2K6 MAP3K5 MAP4K5 MAPK9 MAPT MARCO MASP1 MATN2 MATN3 MAVS MAX MB MDGA1 MDK MED18 MEGF10 MEGF9 MEP1B MEPE MERTK MESD METAP1 METAP1D MFAP3 MFAP5 MGMT MIA MICA MIF MITD1 MME MMP10 MMP12 MMP13 MMP3 MMP7 MMP8 MMP9 MNDA MPHOSPH8 MPI MPIG6B MPO MRPL46 MSLN MSMB MSR1 MSRA MTPN MUC13 MUC16 MVK MYO9B MYOC MZB1 MZT1 NAAA NADK NAMPT NBL1 NBN NCAM2 NCAN NCF2 NCK2 NCLN NCR1 NCS1 NDRG1 NDUFS6 NEFL NELL1 NELL2 NFASC NFATC1 NFATC3 NFKBIE NGF NID1 NID2 NINJ1 NMNAT1 NOMO1 NOS3 NOTCH1 NOTCH3 NPDC1 NPM1 NPPB NPPC NPTN NPTX1 NPY NRCAM NRP1 NRP2 NRTN NSFL1C NT5C3A NT5E NTF3 NTF4 NTRK2 NTRK3 NUB1 NUCB2 NUDC NUDT2 NUDT5 NXPH1 OBP2B ODAM OGFR OGN OLR1 OMD OMG OPTC OSCAR OSM OSMR OXT P4HB PADI2 PADI4 PAEP PAG1 PAK4 PAM PAMR1 PARK7 PARP1 PBLD PCDH1 PCOLCE PCSK9 PDCD1 PDCD1LG2 PDCD6 PDGFB PDGFC PDGFRA PDGFRB PDLIM7 PDP1 PEAR1 PEBP1 PECAM1 PFDN2 PFKFB2 PGF PGLYRP1 PI3 PIK3IP1 PILRA PILRB PKLR PLA2G10 PLA2G15 PLA2G1B PLA2G2A PLA2G4A PLA2G7 PLAT PLAU PLAUR PLIN1 PLIN3 PLPBP PLTP PLXDC1 PLXNA4 PLXNB2 PLXNB3 PM20D1 PMVK PNLIPRP2 PNPT1 PODXL PODXL2 POLR2F PON2 PON3 PPCDC PPIB PPM1A PPME1 PPP1R12A PPP1R2 PPY PQBP1 PRDX1 PRDX3 PRDX5 PRDX6 PREB PRELP PRKAB1 PRKCQ PRKRA PRL PROC PROK1 PRSS2 PRSS27 PRTFDC1 PRTG PSG1 PSIP1 PSMA1 PSMD9 PSME1 PSMG3 PSPN PSRC1 PTEN PTGDS PTH1R PTK7 PTN PTPRF PTPRM PTPRS PTS PVALB PVR PXN QDPR QPCT RAB37 RAB6A RAB6B RABEPK RABGAP1L RAD23B RANGAP1 RARRES1 RARRES2 RASA1 RASSF2 RBP2 RBP5 RCOR1 REG1A REG1B REG3A REG4 RELT REN RET RETN RGMA RGS8 RHOC RIGI RILP RNASE3 RNASET2 RNF41 ROBO2 ROR1 RP2 RRM2 RRM2B RSPO1 RSPO3 RTBDN RTN4R RUVBL1 RWDD1 S100A11 S100A12 S100A16 S100A4 SAMD9L SCAMP3 SCARA5 SCARB1 SCG2 SCG3 SCGB1A1 SCGB3A2 SCGN SCLY SCP2 SDC4 SELE SELP SELPLG SEMA3F SEMA4C SEMA4D SEMA7A SERPINA11 SERPINA12 SERPINA9 SERPINB1 SERPINB5 SERPINB8 SERPINB9 SESTD1 SETMAR SEZ6L SEZ6L2 SF3B4 SFRP1 SFTPA1 SFTPA2 SFTPD SH2D1A SHMT1 SIGLEC1 SIGLEC10 SIGLEC15 SIGLEC5 SIGLEC6 SIGLEC7 SIRPA SIRPB1 SIRT2 SIRT5 SIT1 SKAP1 SLAMF1 SLAMF6 SLAMF7 SLAMF8 SLC16A1 SLC27A4 SLC39A14 SLC39A5 SLIT2 SLITRK2 SLITRK6 SMAD5 SMARCA2 SMOC1 SMOC2 SMPD1 SMPDL3A SNAP23 SNAP29 SNCG SNX9 SOD1 SORCS2 SORD SORT1 SOST SPARC SPARCL1 SPINK1 SPINK4 SPINK5 SPINK6 SPINT1 SPINT2 SPON1 SPON2 SPP1 SPRY2 SRC SRPK2 SSB SSC4D SSC5D ST6GAL1 STAMBP STAT5B STC1 STC2 STIP1 STK11 STK24 STK4 STX16 STX4 STX6 STX8 STXBP3 SUGT1 SULT2A1 SUMF2 SUSD1 SUSD2 TACC3 TACSTD2 TAFA5 TANK TBC1D17 TBC1D5 TBCB TBCC TBL1X TCL1A TCL1B TCN2 TDRKH TFF1 TFF2 TFF3 TFPI TFPI2 TFRC TGFB1 TGFBI TGFBR3 TGM2 THBD THBS2 THBS4 THOP1 THPO THY1 TIE1 TIGAR TIMD4 TIMP3 TIMP4 TINAGL1 TJAP1 TLR3 TMPRSS15 TMPRSS5 TMSB10 TNC TNF TNFAIP8 TNFRSF10A TNFRSF10B TNFRSF10C TNFRSF11B TNFRSF12A TNFRSF13B TNFRSF14 TNFRSF19 TNFRSF1A TNFRSF1B TNFRSF21 TNFRSF4 TNFRSF6B TNFRSF8 TNFRSF9 TNFSF10 TNFSF11 TNFSF13 TNFSF13B TNFSF14 TNNI3 TNR TNXB TP53 TP53INP1 TPMT TPP1 TPPP3 TPSAB1 TPT1 TRAF2 TREML2 TRIAP1 TRIM21 TRIM5 TSHB TSLP TSPAN1 TST TXLNA TXNDC15 TXNDC5 TYMP TYRO3 UBAC1 ULBP2 UMOD USO1 UXS1 VAMP5 VASH1 VAT1 VCAM1 VCAN VEGFA VEGFC VEGFD VIM VMO1 VNN2 VPS37A VPS53 VSIG4 VSIR VSTM1 VSTM2L VTA1 VTCN1 VWC2 VWF WARS1 WASF3 WFDC2 WFIKKN1 WFIKKN2 WIF1 WNT9A WWP2 XCL1 XG XPNPEP2 XRCC4 YES1 YTHDF3 ZBTB16 ZBTB17
